Gene lists read by software from the paper's tables and supplementary files (Rummagene). Names were converted to human gene symbols, whatever the organism studied; row order is not kept.

Genes (40): ADNP, ATF2, ATP2A3, CACNG5, CASP10, CHMP4B, CHRND, COXFA4, CTSG, DIO1, DNAH3, DNAL4, DPYSL2, EPHA1, EPN1, FBXL2, FGF18, FOLR2, GABRE, GAPDH, GLP1R, GRIN2A, GRK2, HFE, HSPA2, IVNS1ABP, KCNJ5, KPNA2, MAPK9, NFKBIB, NOX1, NPR1, P2RX2, PAK5, PIK3CB, PRDM4, RASGRF1, TRPC1, UBQLN1, WAS
Column: jad-59-jad170011.nxml--Gene_Symbols
Caption: their study; these three were added to our final gene list. Please refer to **Table 5**  List of genes prioritized using genetic variant analysisSymbolIL1BNSFHLA-FNOTCH4VCLPSAPSTX2GGA2STK11CSF3RLMNACTNNA2HLA-CRAB11FIP4GRIN2ARBX1KCNJ5EPHA4CACNG4PLA2G5ATP2B4P2RY14P2RY13PTGER4ARAP3FGF1RPS6KA2RAPGEF1GABBR2PRF1ITGA8AP2A2ITPR2MED13LCOL4A1KCNJ6ATP2A3ASAP2FYNNTRK2PAK1COL4A2BMP4GABRB3CEBPBEPHA1DPYSL2

Genes (47): AP2A2, ARAP3, ASAP2, ATP2A3, ATP2B4, BMP4, CACNG4, CEBPB, COL4A1, COL4A2, CSF3R, CTNNA2, DPYSL2, EPHA1, EPHA4, FGF1, FYN, GABBR2, GABRB3, GGA2, GRIN2A, HLA-C, HLA-F, IL1B, ITGA8, ITPR2, KCNJ5, KCNJ6, LMNA, MED13L, NOTCH4, NSF, NTRK2, P2RY13, P2RY14, PAK1, PLA2G5, PRF1, PSAP, PTGER4, RAB11FIP4, RAPGEF1, RBX1, RPS6KA2, STK11, STX2, VCL
Column: jad-59-jad170011.nxml--Gene

Genes (31): AP2A2, ARAP3, ASAP2, ATP2A3, ATP2B4, BMP4, CACNG4, CTNNA2, DPYSL2, EPHA1, EPHA4, GABBR2, GRIN2A, HLA-C, HLA-F, IL1B, ITGA8, ITPR2, KCNJ5, KCNJ6, LMNA, MED13L, NOTCH4, NSF, NTRK2, PAK1, RAB11FIP4, RAPGEF1, RPS6KA2, STK11, STX2
Column: jad-59-jad170011-s006.xlsx-S1-Gene_Symbol
Caption: to AD, but were rather known to be involved in AD co-morbidity diseases (see **Supplementary Table 1**)  Supplementary Table 1  Click here for additional data file

Paper: PMC5611835
